Paper: PMC12685893
Source: Rummagene, which extracts columns of genes from supplementary tables. Genes are given as human symbols even where the study used another organism, and not in the table's order.

Column: fnmol-18-1672374.nxml-Table_2-Gene
Genes (6): GRN GTPBP3 NDUFB11 PUS1 SLC16A3 SLC2A3
